Source: Rummagene, which extracts columns of genes from supplementary tables. Genes are given as human symbols even where the study used another organism, and not in the table's order.

Genes (408): CTSC, SYT13, SLC46A2, PLA2G4D, PTGS2, SCGB1D1, MAMLD1, CNN1, SLC25A29, CKAP2L, ABCA12, PDZD8, GPR68, TTC21A, NUP153, DOK5, PRKAG1, NFIA, EVX1, GIMAP2, CPT1A, SFRP1, FGD4, MFSD6, PKN2, CXCL10, ALOX5AP, ARL17B, TLE1, CCL23, EHF, PTK6, CWH43, MPPED2, GMPR, TNFRSF1B, ASPN, KDR, DCDC2B, MLPH, TSPAN8, TPM1, CHRDL1, NBEAL2, ST3GAL6, SLC7A4, PKHD1L1, OVOL1, CENPV, EOMES, ZBED2, KIFC1, ADAMTS3, TNNC1, MCOLN2, SBSN, VDAC3, POSTN, AP1S3, PAX2, LIF, PIWIL2, SCARF2, TIPE2, SUPT16H, SRSF7, CKMT2, ENPP3, PCSK1N, RAB27B, ENTPD3, TRPM6, SERPINA5, PRR15L, NKAIN1, SNCA, SLC13A1, MS4A6A, CCDC71, PGAM2, CHODL, SYT11, HOXA6, NKX2-1, CCNYL1, ACTA2, SRF, KLRC3, FRYL, MPZL2, CERKL, HAPLN1, KRT8, CAPN6, SORBS1, KCNG1, KIR2DS2, RSPO3, COTL1, MT1E, CYP3A5, ERBB4, BDKRB1, PTGS1, ANK3, PKP2, MT1X, SLC23A1, NIPAL1, AOX1, EPHA3, ADAMTS8, BMPER, CDH16, ENC1, MT1F, SMAD9, MAML3, ENTPD8, SLC39A14, ZNF205, ZNF750, SLC43A3, CHST11, WHR1, MSLN, CLDN22, AVPR1A, ARHGEF26, UNC5B, MME, HGD, HOMER2, TLR5, PCSK6, PSMD10, TMEM63C, JUP, KRT31, SCGB1D4, PPP1R1A, GAS1, ANKRD36B, ABCA2, VCAM1, SOX6, SLC43A1, FOLR3, TM4SF4, PDLIM3, NR4A2, RNF183, ZBTB16, RNASE6, OPRK1, SLC7A7, CBLC, LRRTM1, VSIG4, HES5, FAM107A, PEA15, RGS7BP, SFXN5, SPC25, KLHL31, LATS1, FETUB, RAB32, SLAIN1, TMEM144, EXO1, UCHL1, PAPOLA, AGT, TNFAIP6, LRRC2, SLCO4C1, DYTN, ATP12A, MFAP4, MON1B, PAPSS2, ADARB2, RGS20, LGR5, EDNRB, SMTNL2, FXYD4, PKIB, TNFRSF13C, LRRC1, GEMIN2, RGS9BP, ABCG1, SLC39A2, CPXM2, MOGAT1, LEPROT, ALCAM, AVP, GJA1, EDA, PRAME, SULT1E1, FLRT3, IGSF9, DUSP2, TNC, PSG6, GNG4, SULT2B1, CTNNA2, MAP2K6, CDKN3, TMEM61, CLIC3, GP2, MOB1A, SLC38A2, MUC1, NLRP2, HNRNPAB, PLCB1, MAB21L3, SPC24, PPARGC1A, GALNT10, CDH3, CA12, CENPA, PSAT1, RAPGEF6, OCA2, CES4A, PDPN, RASGRF1, FOLR1, RANBP17, PDZK1, MMRN1, NPR3, USP33, SOX7, ADAM19, CHST4, PBX2, FUS, SRRM4, DUOX1, CENPH, LEFTY2, PLCXD3, PLA2G4F, PRKAG2, PDE6A, BIRC3, SYT14, KCNK2, VTCN1, NTRK2, SLC34A2, TRIM46, CYS1, NEBL, CTHRC1, PITPNM3, GLT1D1, SORD, DUOXA1, CDC14A, SLC25A48, SPINT3, LENG9, OR7A5, CDH13, BNC2, CA4, FOXB1, KLHL13, RXFP1, RRM2, KCNAB3, S100A9, PENK, SLC4A7, AIF1L, SPATA13, FMO5, PNMT, CDC14B, PGBD5, BIN2, TCF7L1, CHI3L2, BAIAP2, NOS1, PCDH17, NCAM2, KRTAP19-5, FAM110C, TXNDC16, IL1RN, ALDH3B2, TFCP2L1, STEAP4, SLC24A4, CD109, CPVL, LPAR3, COQ3, MCC, GLIPR1, QTRT1, MMP26, PLA2G10, CAV2, MUC13, LGI2, SLC1A1, IL2RA, KHDRBS3, SPATA21, GATA2, HOXB3, RAB38, BCL11B, HOXB8, INHBA, ADORA3, CDC25B, HNMT, OR2M7, PITHD1, SACK1B, WFDC2, SST, HSD11B2, A2ML1, FOXM1, SHISA8, TOMM20L, TMED6, NEK10, AFF1, SLC16A6, CYP26A1, RNF32, DOCK5, PSG8, SH3RF2, PROM1, SERHL2, FAT4, TM7SF2, GBP1, ADAMTS4, TFPI2, POLE2, THEM4, PEX5, LPCAT1, KCNC3, C20orf96, LRRC26, CTSZ, CAMP, XDH, RAB11FIP4, LCN12, GFRA1, ATF6B, PRL, NKAIN3, ADD1, EFEMP1, ZDHHC11, CLDN24, PLD5, WNK4, SIDT1, AKR1B10, MINPP1, CXCL11, STX19, ATP2B2, ZNF329, TOP2A, BCL2L10, WWC1, SERPINA4, PIP5K1B, TNNT1, F13A1, GLYATL3, RAD51AP1, PLEKHG4B, VEPH1, GAL, ADAMTS16, FKBP5, SCGB1D2, PDK4, ATP13A4, CAPS, NNAT, CABYR, ZC3H7B
Column: pone.0306244.s001.xlsx-mRNA-PHF8

Paper: PMC11226067
